Gene lists read by software from the paper's tables and supplementary files (Rummagene). Names were converted to human gene symbols, whatever the organism studied; row order is not kept.

Genes (302): ABHD4, ABTB2, ACER2, ACHE, ADAMTS7, AGRN, AHNAK2, AK1, ALDH3A1, ALDH4A1, AMDHD2, ANK1, ANKEF1, ANKFY1, ANKRA2, ANKRD29, AP5Z1, APAF1, ARAP1, ARFGEF2, ARHGAP42, ARSA, ASCC3, ASTN2, ATG2A, ATOSA, ATP6V1A, BAK1, BAX, BBS1, BLCAP, BLNK, BRMS1L, BTBD19, C2orf66, CALCOCO1, CAPN3, CASZ1, CCDC90B, CCDC9B, CCNK, CDIP1, CFAP74, CHMP3, CIC, CLN8, CLP1, COL27A1, COL7A1, COL9A2, COQ8A, CPE, CRACR2B, CROT, CTSD, CYFIP2, CYGB, CYP4F3, DCAKD, DDB2, DDR1, DNAI3, DRAXIN, DSC3, DUSP14, E2F7, EDA2R, EFCAB10, EFNB1, EID2B, ELL3, F8, FAM13C, FAM168A, FBXO10, FBXO22, FBXO44, FBXW10B, FBXW7, FERMT1, FEZ1, FLCN, FLYWCH1, FRMD8, FRMPD2, GAA, GABRD, GAMT, GBE1, GCNT3, GGT1, GLIPR2, GM2A, GNPDA1, GOLGB1, GPHN, GPX1, GREB1, GRIN2C, GRIP2, GRN, H3C6, HES2, HHAT, HMGCS1, HMGXB3, HOXC13, HPS1, HPX, HRAS, HS1BP3, HSD17B14, HSD17B7, HSPA4L, HSPB8, IGFBP7, IGFN1, INKA2, INPP1, INSYN2A, ITPKC, KANK3, KCTD11, KDM4B, KITLG, KLHL24, LACC1, LCAT, LCE1B, LCE1C, LCE1E, LCE1F, LDB1, LGALS3, LPIN3, LPXN, LRATD2, LRP1, LTBP2, LYNX1, MAMDC4, MAP3K12, MAPRE3, MARCHF8, MARVELD1, MAST4, MBD5, METTL8, MGRN1, MICAL2, MICALL1, MLF2, MN1, MRI1, MRPL49, MTA2, MTNAP1, MTURN, MXD1, MYO6, NADSYN1, NCR3LG1, NDRG4, NEFL, NEFM, NEU1, NHERF1, NINJ1, NLRP1, NLRX1, NR0B1, NSG1, NTN1, OPTN, ORAI3, OSTM1, PARP3, PFKFB2, PHF7, PHLDA3, PHLDB3, PHYH, PI4K2A, PIDD1, PIK3IP1, PIM2, PLCD3, PLCXD2, PLD5, PLEKHM2, PLXNB1, PLXNB2, PLXNB3, PML, PODXL, POLH, POPDC1, PPM1D, PRKAB1, PRKAB2, PRKCZ, PRKX, PRODH, PTCHD4, PYHIN1, RALGDS, REEP2, RFX5, RGMA, RHCG, RHOC, RIN1, RINL, RNF19B, ROM1, RPS6KA1, RRAD, RRAGC, RTL5, SACK1H, SASH1, SCD5, SCRIB, SDC1, SEMA3F, SEPTIN4, SERTAD1, SFN, SGSH, SLC12A4, SLC25A45, SLC2A8, SLC35E3, SLC38A7, SLC40A1, SLC43A2, SLC44A5, SLC46A1, SMG6, SMIM10L2A, SNX1, SNX8, SORBS1, SPATA18, SPATA25, SPATA7, SRGAP3, STAT3, STX6, SUSD6, SYNC, SYT1, TAP1, TBC1D2, TBCEL, TCP11L1, TEAD3, TIGAR, TINCR, TLE4, TM7SF2, TM7SF3, TMEM117, TMEM63B, TMTC3, TNFAIP3, TNFAIP8, TNFRSF10D, TP53I11, TP53INP1, TPP1, TRAF3IP2, TRAF4, TRAK1, TRANK1, TRIM26, TRIM3, TRIM38, TRIM67, TRIML2, TSLIG3C, TSPAN1, TSPAN10, TTYH3, UAP1L1, UBASH3B, UNC13B, VCAN, VCF1, VPS41, VWCE, WASHC2C, WDR72, WDR81, XPC, YPEL3, ZFP90, ZFYVE1, ZMAT3, ZNF219, ZNF79, ZSWIM8
Column: 13046_2023_2922_MOESM2_ESM.xlsx-Suppl_Table2-Unnamed_2
Caption: KRAS WT nor p53 MT NSCLC cells, showed a significant decrease in viability (Fig. **1**)  Additional file 2

Genes (402): ACD, ACTL6A, ACYP1, ADM5, ANP32B, APOBEC3B, ARHGAP11A, ARHGAP11B, ARHGAP19, ARHGAP33, ARHGEF39, ARL6IP1, ARL6IP6, ASF1B, ASPM, ATAD5, AUNIP, AURKA, AURKB, BARD1, BCL2L12, BIRC5, BLM, BMP6, BORA, BRCA1, BRIP1, BUB1, BUB1B, C1QL1, C1QL4, C21orf58, C4orf46, C5orf34, CACYBP, CASP2, CBX2, CCDC138, CCDC150, CCDC77, CCNA2, CCNB1, CCNB2, CCNE2, CCNF, CD14, CD9, CDC20, CDC25A, CDC25C, CDC42EP1, CDC45, CDC6, CDC7, CDCA2, CDCA3, CDCA5, CDCA8, CDK1, CDK2, CDKN3, CDT1, CENPA, CENPE, CENPF, CENPH, CENPI, CENPK, CENPL, CENPM, CENPN, CENPO, CENPQ, CENPU, CENPV, CENPW, CEP128, CEP55, CHAC2, CHAF1A, CHAF1B, CHTF18, CIP2A, CIT, CKAP2L, CKLF, CKS1B, CKS2, CLSPN, CMC2, CNTRL, COCH, COQ2, CPAP, CSRP2, DBF4, DBF4B, DBNDD2, DCK, DDIAS, DDX11, DEK, DEPDC1, DEPDC1B, DHFR, DIAPH3, DLGAP5, DNA2, DNAJC9, DNMT1, DONSON, DSCC1, DSN1, DTL, DTYMK, E2F1, E2F2, E2F8, EFHD1, EGFL8, EGR1, EME1, EMP2, ERCC6L, ERFE, ESCO2, ESPL1, EXO1, EXOSC2, EXOSC8, EXOSC9, EZH2, FAM111B, FANCA, FANCB, FANCD2, FANCG, FANCI, FBXO43, FBXO5, FEN1, FGFR4, FHL1, FIRRM, FKBP5, FLT4, FOXF2, FOXM1, FXYD5, GEMIN2, GFPT2, GGH, GINS1, GINS2, GINS3, GINS4, GJC1, GPN3, GRK6, GTSE1, H2AX, H2AZ1, HASPIN, HAT1, HAUS1, HAUS7, HAUS8, HELLS, HES7, HIRIP3, HJURP, HMMR, HPRT1, HROB, HSD17B11, IGSF8, IL18, IL1R1, IQGAP3, ITGB3BP, KCTD6, KDELR3, KHK, KIF11, KIF15, KIF18B, KIF20B, KIF22, KIF23, KIF2C, KIF4A, KIFC1, KLHL23, KMT5A, KNSTRN, KNTC1, KPNA2, L1CAM, LHX2, LIN9, LMNB1, LMNB2, LPCAT4, LRR1, LSM4, LSM5, LSM6, LXN, LYAR, MAD2L1, MANF, MASTL, MCM10, MCM2, MCM3, MCM4, MCM5, MCM7, MCM8, MCUB, MDC1, MDK, MED30, MELK, MGST1, MIS18A, MIS18BP1, MKI67, MND1, MNS1, MSH2, MSH6, MT1F, MT1X, MTARC1, MTFR2, MYBL1, MYBL2, MYC, MZT1, NAAA, NASP, NCAPD2, NCAPD3, NCAPG, NCAPG2, NCAPH, NDC1, NDC80, NEIL3, NEK2, NET1, NFKBID, NIF3L1, NPIPA2, NRARP, NRGN, NRM, NSD2, NSMCE4A, NUF2, NUP35, NUP85, NUSAP1, ODF2, OIP5, ORC1, ORC6, PARP2, PARPBP, PASK, PBK, PCLAF, PCMT1, PDCD2L, PDE10A, PHF13, PHF19, PKMYT1, PKN3, PLK1, PLK4, PLP2, PMP22, POC1A, POLA1, POLA2, POLD3, POLE, POLE2, POLQ, POLR3K, PPIH, PRC1, PRIM1, PRIM2, PRKAR2B, PRPS1, PRR11, PSIP1, PSMC3IP, PTTG1, RACGAP1, RAD18, RAD51, RAD51AP1, RAD54B, RAD54L, RASSF1, RBL1, RDM1, RECQL4, REEP4, RFC2, RFC3, RFC4, RFC5, RHBDL3, RMI2, RNASE4, RNASEH2A, RPA2, RPA3, RPL39L, RRM2, RUMY1, RUMY2, SAPCD2, SASS6, SCARA3, SGO1, SGO2, SHCBP1, SHMT1, SKA1, SKA3, SLC25A29, SLC30A3, SLC43A1, SLCO4A1, SMC2, SMC4, SNRPA1, SNRPG, SPAG5, SPC24, SPC25, SPDL1, SRSF7, SSR3, STIL, SUV39H1, SUV39H2, TACC3, TAGLN2, TCF19, TEDC1, TEDC2, TEX30, TFPI2, THAP10, THOC3, TICRR, TIMELESS, TIPIN, TK1, TMEM106C, TMEM109, TMEM54, TOE1, TONSL, TOPBP1, TPM4, TPRKB, TPX2, TRAIP, TRIP13, TROAP, TTK, TUBA1B, TUBA1C, TXNDC12, UACA, UBE2C, UBE2S, UBE2T, UHRF1, UNG, USP1, VKORC1, VRK1, WDHD1, WDR62, WDR76, WEE1, XRCC2, XRCC3, YWHAH, ZGRF1, ZNF367, ZWILCH, ZWINT
Column: 13046_2023_2922_MOESM2_ESM.xlsx-Suppl_Table3-Unnamed_2
Caption: KRAS WT nor p53 MT NSCLC cells, showed a significant decrease in viability (Fig. **1**)  Additional file 2

Paper: PMC10720203
